Gene lists read by software from the paper's tables and supplementary files (Rummagene). Names were converted to human gene symbols, whatever the organism studied; row order is not kept.

Genes (5): BAX, BCL2, GAPDH, LPL, RUNX2
Column: mmc1.docx-1-Gene

Paper: PMC11483329
